Source: Rummagene, which extracts columns of genes from supplementary tables. Genes are given as human symbols even where the study used another organism, and not in the table's order.

Genes (506): ZNF189 EOGT EIF3J MTIF2 ACADS CDKN2B CD300LB TMEM94 NPNT HGH1 PIGL BLM GPAA1 PLPPR3 TSPAN18 SEMA4B SRPRB PRICKLE3 ZNF555 PLCG1 TAPBP IZUMO4 GREP1 CEP128 ENTPD2 PRIM1 CENPF PPDPF MAFA FAM229A C7orf25 CEP192 TMEM74B CMIP GPRC5A ZNF81 UNC119 HSPH1 MSX1 JPH2 DDX52 EGR1 PSMC3IP ALKBH7 IRAK2 STX18 DTL SLC27A3 NDUFA13 CDADC1 SPG7 DHCR7 LRFN3 HMGB3 LRRC8B TCEA2 SPIRE2 SDHAF1 LRP4 GEN1 ANKRD37 ARSA INHBE NPAT P4HA2 NPTXR NT5DC1 EPB41L1 SYT8 UBR2 PLXDC2 TLE2 HHEX TNS1 ADH1A CENPE PNCK EAPP ACVR1C BPIFC HSP90AA1 SALL4 HSPA6 HIC1 HPN EXT1 GFM1 APOD SCML1 SNRPB PPP1R3D ZNF304 CXCL2 KIF12 HSPB8 MISP LMNTD2 NPTX1 TM4SF20 CCDC121 MYC CEP131 ARL4C ZNF614 PIF1 EDAR EFNA4 PRKACB ARRDC1 KLF6 H1-1 SCYGR7 THAP10 NUDT18 RAVER1 MON1A HPR HK2 NRG3 RBL1 DLC1 RNF7 MFHAS1 IGF2 UAP1L1 HSPG2 LDLR RASSF7 CTXN1 TIPE1 ING1 CCN2 ZNF420 ST3GAL5 FICD SERINC2 XCL1 ZAN VSIR NR4A2 OBSCN ARHGAP15 PIM3 CCN3 NFATC2 BHLHE40 TMEM41A CD8B DHFR SCAND3 SOX8 TRADD GPR142 ATXN2L COG5 TMEM260 BCL3 RTL8C PUS7L POLR3C PDHB NEURL3 TTLL3 ACSM2A HES6 ZNF615 ST6GALNAC6 RNF126 MT1M PPP1R16A TTYH3 SLFN12 CKLF-CMTM1 SETX PHF11 CNTNAP1 CIRSR NT5DC3 CFP BRCA2 COPS3 POLR1H TRPM8 STOX1 ZNF181 VGF CCN1 ZNF385C GINS3 CNKSR3 ACTG1 NXN PCBP1 IRS2 HDHD5 FASN TGFB2 PER1 TICRR NPAS1 DNAH6 NOS1AP SLCO1A2 NFE2 SLC38A9 MTCL1 PFKFB3 TP53RK FSCN1 SBNO2 PPOX FAM114A2 ZNF799 WWC3 FBXO28 HSD17B7 BRD4 PPP2R3C SLC2A3 ALMS1 SMN1 REXO5 EGR3 DOT1L ZHX2 ANKRD36B CNN1 ACSL1 IFIT5 FAM156A H6PD TENT5A AKR1B10 BRCA1 GRAMD1A C1orf105 BAG3 ACTB PHLDA1 DLD C11orf96 MYL9 RFX1 ADCY6 ZMYM3 SIK1 ZNF512 HP C10orf143 YDJC NTN5 FSTL3 GAREM1 ATP8B3 TRIP11 TNFRSF11B RNF14 CRYAB HSPA1A HECA CAPZA1 TINAGL1 LOC128125822 NEB GJB2 METTL18 IFT70B NRL CRYBB2 IPO11 ANKRD16 HMGCS2 ZNF692 CTNND2 CXCL16 CPLX1 SLC34A2 IL12RB1 RFNG RELL1 RBPMS KCNC4 ZNF473 TSC22D2 NPW OR2AG2 PTOV1 TSPO ARID5A PTGER4 SUN2 TCF7L2 TRMT10C ERN2 ITGA5 ALKBH5 OXCT1 RGS2 CDC6 ZDHHC8 PGGT1B NASP HILPDA SLC16A6 ELF3 AP2A1 HSPA12B ZNF703 HCFC1R1 FBXO17 LEPR PRRG4 TBC1D3G TENT4A LHX1 S100A4 FBXO2 VPS50 PLOD3 CHD9 DNAJA4 CCDC18 AKR1C2 PGAP3 H2AC8 CCDC12 KMT5B THAP9 ZWINT SLC27A5 CDON ADGRG1 DACT2 SLC4A11 HECTD2 LRP1 FLNA RRAD LEMD2 ADGRD1 GPRC5B ZNF114 PCED1B UMPS ZNF284 NEXN DUSP18 KATNB1 DNAAF1 MGLL KIF18B PDCL NFKBIZ MOGAT3 AKR1C1 PNPLA2 ABCD4 EPN1 CD276 ALK ANPEP LOX BMP2 RBM14 PALM ENC1 KLF5 CAPN12 RABEP1 SLC2A8 UPK1A EEF2K BICDL1 FMOD TERT INHA ARHGAP45 ASAP2 ANGPTL4 SPINT1 SLC17A7 OSR1 S100A10 C2CD4A YPEL2 GADD45A FAM20C SLC15A1 NDRG1 FOSB KRT10 TMEM259 SERPINB9 PROSER2 SLC26A6 PDIK1L IQCH MAN1B1 TSEN2 RANBP2 STXBP2 SCRN3 MGRN1 LOC102724594 OTX1 PLBD2 TBC1D3K TSGA10 APLF GON7 DNAJB1 MMP17 DDX60 AMIGO1 CZIB NACAD SIDT2 PPP1R13L EBI3 SLC6A8 POU5F1 DARS2 POLQ PIK3IP1 GPATCH4 PLEC HTATSF1 SLC2A1 GOLGB1 GATD3 BCAP29 CREB3L1 QSOX1 SLC26A3 C6orf141 ZNF583 CC2D2A LLGL1 ERCC6L SCRT1 DNAJA1 EFNB2 SEMA3B BMPER RWDD2A WASHC2A ANXA1 RAB11FIP5 TNFAIP3 AKR1B1 ZNF597 TRIM9 PEX1 CACNA1G H2BC4 NPPC CNIH2 MPG TIPIN HSPA1B ISL2 NOCT KIAA1958 CASS4 PPAN ZNF77 TLR5 MRPS18C FAM219A RHOG ITPR3 CRKL NEK1 PCIF1 CLSTN1 RREB1 FXYD3 SCN1B C20orf144 APOB AGRN PDXP HSF1 IL11 HFM1 ADM SCN9A ENO2 LOXL2 ENPEP KIFC1 MED15 SLC25A22 CRLF1 INHBA DACT3 GPR157 EML3 PIM1 NDUFS1 CABYR NPL ZBTB45 NFIL3 GREB1 COMMD2
Column: ppat.1012897.s015.xlsx-Tab_S1-S1_Table_The_detailed_information_of_DEGs_in_Huh7_cells_post_MSX1_overexpression

Genes (504): RAVER1 TSEN2 BICDL1 UPK1A SBNO2 MSX1 IL11 CCDC12 MRPS18C ZNF284 HSP90AA1 REXO5 PHF11 YDJC LEPR KIFC1 JPH2 NACAD SLC27A5 RNF14 ZNF703 GRAMD1A PALM H2AC8 KIF18B SCML1 EFNA4 ADGRD1 MGRN1 THAP9 NPAT BRCA2 FXYD3 CDC6 PPP2R3C COMMD2 ZBTB45 TRIP11 HECA GPRC5A HES6 SYT8 NEB PROSER2 XCL1 WWC3 H3C3 HSF1 AP2A1 EPB41L1 ZWINT CKLF-CMTM1 SCN1B CD276 DARS2 PNPLA2 POLR1H TCEA2 RRAD ZNF583 ABCD4 RREB1 SLC6A8 GAREM1 NFIL3 PDCL ZAN HCFC1R1 TINAGL1 PTGER4 FSTL3 OSR1 FAM219A TSC22D2 INHA PLXDC2 ADGRG1 CTNND2 LRP4 MMP17 VGF APOB UBR2 C7orf25 HMGB3 CNKSR3 SLC34A2 PDHB AKR1C2 RANBP2 CXCL16 DDX52 ING1 PFKFB3 LMNTD2 CC2D2A NPPC KRT10 GOLGB1 SEMA4B ASAP2 FBXO17 FLNA SLC4A11 CMIP ARID5A KMT5B NPL PCBP1 SLC38A9 RBL1 SCN9A MED15 HSPB8 CAPN12 NOCT STOX1 GON7 FAM229A ZNF77 DNAJA4 TCF7L2 TMEM260 ELF3 ZNF420 GEN1 FBXO2 PRICKLE3 SIK1 ZNF81 PIM3 ANKRD37 ARSA CENPE RAB11FIP5 RWDD2A VPS50 ACADS GPR157 EIF3J IGF2 HHEX ANGPTL4 ST6GALNAC6 EDAR GATD3 BLM PUS7L ERN2 CRKL STX18 IRAK2 HSPA6 CXCL2 TENT5A MYC TMEM41A HFM1 PLEC DACT3 UAP1L1 HP LRRC8B C1orf105 MOGAT3 PLPPR3 ZNF114 LDLR METTL18 BCAP29 KLF5 DNAJA1 BMP2 SMN1 PRRG4 CDKN2B ACSM2A DOT1L ZNF181 SPG7 AKR1B1 HSPA12B BRD4 APLF AKR1C1 HSPA1B CAPZA1 TENT4A NRL PIGL FAM20C COG5 NTN5 IZUMO4 ZNF512 SLC26A6 LOXL2 PLOD3 DLD GREP1 ADM RNF7 TTYH3 DNAAF1 DNAJB1 ZHX2 PSMC3IP ACTB FICD CENPF TNFAIP3 KIAA1958 IL12RB1 THAP10 ZNF615 GJB2 RTL8C CFP GADD45A MON1A QSOX1 MYL9 TBC1D3K ANKRD16 TMEM259 ZDHHC8 TMEM94 HSD17B7 LRFN3 NR4A2 NPTXR CEP192 ALK HIC1 RASSF7 PDIK1L PEX1 TMEM74B CZIB OR2AG2 IQCH TNS1 ZNF597 BHLHE40 CIRSR HTATSF1 TAPBP NASP HGH1 TGFB2 FOSB TRMT10C SLC2A1 TRPM8 UMPS FAM114A2 BRCA1 FSCN1 ALKBH5 SLC25A22 MFHAS1 PDXP HK2 ZNF799 SPINT1 BMPER NXN HSPA1A EML3 NRG3 GINS3 PPP1R13L ACVR1C FASN EPN1 ADH1A MGLL HPN SIDT2 ACSL1 TSGA10 PLBD2 HSPH1 ZNF692 SRPRB FAM156A RABEP1 PTOV1 PNCK EOGT SDHAF1 CCDC121 NFATC2 SLFN12 LEMD2 FMOD TNFRSF11B NPAS1 HECTD2 EEF2K YPEL2 ZNF304 DDX60 CCDC18 NFE2 INHBA POU5F1 IRS2 HSPG2 ALMS1 PPDPF MISP OXCT1 NT5DC3 CASS4 TTLL3 PPP1R3D RHOG CNIH2 ARHGAP45 RFNG P4HA2 SLC2A3 ADCY6 GPATCH4 ATXN2L PIF1 NT5DC1 TBC1D3G ENO2 GPAA1 CRYBB2 C10orf143 TLE2 TIPE1 S100A4 H6PD PER1 CHD9 CPLX1 SLC27A3 LRP1 ZNF189 MTCL1 SLC16A6 CD8B EFNB2 NEK1 OTX1 IPO11 NUDT18 SLCO1A2 ZNF555 TLR5 ANPEP PGGT1B INHBE NOS1AP APOD ZNF473 BAG3 SCAND3 KLF6 DHCR7 TSPO LHX1 ST3GAL5 TRIM9 GREB1 CEP128 PGAP3 EGR1 NDRG1 LOC102724594 PIM1 UNC119 PIK3IP1 DTL DUSP18 CD300LB CEP131 EAPP RGS2 PPAN TRADD DACT2 ARRDC1 NDUFS1 H1-1 BCL3 CRYAB SCRT1 VSIR CTXN1 PRKACB ITPR3 KATNB1 TM4SF20 NFKBIZ SETX SALL4 SCRN3 CREB3L1 ARHGAP15 SPIRE2 C6orf141 SOX8 EGR3 PCIF1 MT1M PPP1R16A KCNC4 SLC26A3 CRLF1 SLC17A7 IFIT5 CLSTN1 NEURL3 HILPDA ALKBH7 POLQ BPIFC RELL1 POLR3C ENTPD2 PHLDA1 MAN1B1 TSPAN18 RBPMS PCED1B SCYGR7 NPNT ANXA1 DNAH6 SERINC2 ENC1 PLCG1 MT-CO3 DHFR LOX WASHC2A SNRPB C2CD4A OBSCN RFX1 SLC15A1 ENPEP EBI3 CCN2 PRIM1 CCN1 MAFA ANKRD36B NPW SUN2 TERT RNF126 GPR142 MTIF2 ITGA5 AGRN CNTNAP1 NPTX1 TP53RK FBXO28 S100A10 SLC2A8 CABYR LLGL1 COPS3 AMIGO1 MPG ISL2 C20orf144 CDON C11orf96 PPOX EXT1 TICRR STXBP2 AKR1B10 HMGCS2 HPR CNN1 ATP8B3 RBM14 DLC1 ERCC6L SEMA3B CDADC1 ZMYM3 KIF12 ARL4C ZNF385C ACTG1 ZNF614 HDHD5 NEXN SERPINB9 GPRC5B NDUFA13 TIPIN GFM1 CACNA1G
Column: ppat.1012897.s015.xlsx-Tab_S1-Unnamed_12

Genes (10): CRYAB SOX8 HSPA1B DNAJA4 HSPA1A HSPA6 MSX1 VGF RRAD DNAJB1
Column: ppat.1012897.s017.docx-0-Target

Paper: PMC11781671
